Paper: PMC7689217
Gene lists read by software from the paper's tables and supplementary files (Rummagene). Names were converted to human gene symbols, whatever the organism studied; row order is not kept.

Column: fpsyg-11-531262.nxml--Feature; fpsyg-11-531262.nxml--Features
Caption: the holistic and trait score of an essay in the regression model of AECE, **Table 7**  The relative importance of features (expressed as percent of total weights) from regression for the prediction of H1NNNDADSCMPRMIWDAPWDNPSHSE
Genes (5): NTS, PGRMC1, MITF, ERMAP, NDP
